Paper: PMC12755906
Source: Rummagene, which extracts columns of genes from supplementary tables. Genes are given as human symbols even where the study used another organism, and not in the table's order.

Column: ieaf103.nxml-Table_2-Biotic_conditions; ieaf103.nxml-Table_3-Biotic_conditions; ieaf103.nxml-Table_4-Biotic_conditions
Genes (10): TBP RPL13 AK1 RPL22 RPS20 RPL7 RPS25 RPS7 SOD1 TUBB2B

Column: ieaf103.nxml-Table_5-Recommended_reference_genes
Genes (6): RPS25 RPL22 RPL13 RPS7 RPL7 TBP

Column: ieaf103.nxml-Table_5-Nonrecommended_reference_genes
Genes (6): RPL22 SOD1 RPL7 RPL13 RPS25 RPS20

Column: ieaf103.nxml-Table_5-Unnamed_3
Genes (6): RPL7 AK1 RPS7 TBP SOD1 RPL13
